Paper: PMC9243502
Gene lists read by software from the paper's tables and supplementary files (Rummagene). Names were converted to human gene symbols, whatever the organism studied; row order is not kept.

Column: Table_1.doc-0-Gene
Caption: Click here for additional data file
Genes (558): A1BG AARSD1 ABCB6 ABCC4 ABHD16A ABHD16B ACAD11 ACKR1 ACP3 ACP5 ACTA2 ACTC1 ACTG2 ACY1 ADCY5 ADIRF ADORA2A ADRB1 AHSP AKR1C3 ALAS2 ALDH1A2 ALDH1A3 ALKBH6 ALOX15B ALPL ALX3 ANKHD1 ANO7 AOC3 AOX1 APELA APLNR APOC2 APOE APOF ARHGAP8 ARL6IP4 AS3MT ASB2 ATP1A2 ATP5PO ATRIP AURKB AZGP1 AZU1 BACC1 BBS1 BCKDHA BGLAP BPIFB2 BSCL2 C11orf52 C18orf32 C1QTNF6 C1orf115 C2orf72 C7 C7orf25 C8orf76 CA1 CA2 CACNG4 CAMP CAPN6 CAVIN2 CCDC117 CCDC78 CCL19 CCL21 CCN1 CCN2 CD177 CD27 CD36 CD38 CD68 CDC50B CDH15 CDK1 CDK3 CDRT4 CEACAM20 CES1 CHAD CHGA CHKB CHMP4A CHRDL1 CHRDL2 CHRM1 CHRNA2 CITED1 CKLF CLC CLDN1 CLDN8 CLIC6 CMC4 CNN1 CNPY2 CNTN1 COL11A1 COL11A2 COL17A1 COL1A1 COL1A2 COL4A6 COL5A2 COL5A3 CORO7 COX20 COX6A1 COXFA4L2 CPLX3 CPN2 CPT1B CPZ CREB3L1 CRIP1 CSDC2 CSF3R CTF1 CTSK CUX2 CXCL11 CXCL17 CYB5D1 CYP4B1 CYP51A1 DCDC2B DDX39B DDX47 DEFA3 DEFA4 DEFB1 DES DHCR24 DMP1 DNASE2B DNLZ DPP4 DSC3 DUSP1 ECRG4 ECSCR EEF1D EEF1G EFEMP1 EGFL8 EGLN2 EGR1 EGR2 EIF4A1 ELOVL7 ELP4 EMC6 ENTPD5 ENTREP1 ERVK3-1 ESM1 F3 FABP4 FAIM2 FAM107A FBF1 FBLN5 FEM1A FEV FHL2 FIBIN FLNC FLRT3 FMO3 FMOD FN1 FNDC1 FOS FOSB FOXF1 FOXM1 GABRP GALNT4 GAPDHS GATA3 GCNT2 GET4 GIMAP5 GLB1L3 GOLM1 GP1BB GPC3 GPR87 GPS2 GREB1 GSTA1 GTF2H4 H2AC7 H3-3A HAGHL HBA1 HBA2 HBB HBD HBG2 HBM HDAC10 HK3 HLF HMOX1 HOXD10 HOXD13 HPSE2 HSD11B1 HSD17B6 HSPB6 HSPB7 HSPB8 HYI HYPK IBSP ICAM3 IFI27 IFI30 IFITM5 IGFBP5 IGFBP6 IGLL5 IL33 ILK INAFM2 INMT INO80B INSC IPO4 IRAG1 IRF9 ISL1 ISLR ITGA10 ITGA8 ITGB3 ITGB3BP ITGB4 ITIH4 JMJD7 JPH2 JPH4 KCND3 KCNMB1 KIF20A KLF5 KLK10 KLK11 KLK3 KLRK1 KREMEN1 KRT13 KRT14 KRT15 KRT17 KRT23 KRT5 KRT7 KRTCAP2 LAMA2 LAMB3 LAMC2 LAT LDB3 LIME1 LIN37 LMOD1 LPAR3 LRCH4 LRRC15 LRRC75A LRRC8E LRRN4CL LTBP4 LTC4S LTF LUC7L2 MACROH2A1 MAN2C1 MAOB MASP1 MATR3 MCMDC2 MDP1 MEIS2 MEMO1 MEPE MFAP4 MGAT2 MIA2 MIF MKX MMP11 MMP13 MMP7 MMP9 MOXD1 MPO MRGPRF MRPL38 MRPL53 MRPS17 MRPS24 MSH5 MSMB MTG1 MTHFS MUSTN1 MYBPC1 MYH11 MYL4 MYL9 MYLK MYOC MYOCD NDST2 NDUFA13 NDUFA7 NDUFV2 NEFH NEXN NHEJ1 NME2 NOPCHAP1 NPEPL1 NPFF NPIPA1 NPY NR2F1 NR4A1 NR4A3 NUF2 NUSAP1 OGN OLFM4 OLFML2B OR51E1 OR51E2 ORC6 OVCA2 PABPC1L2B PAGE4 PAGR1 PAM16 PAMR1 PARM1 PCDH10 PCOLCE PCP4 PCSK7 PDPN PDXP PDZRN4 PEBP4 PF4 PGAM2 PGC PGF PGM5 PHOSPHO1 PHYHD1 PHYHIP PI15 PI16 PIGR PIK3R2 PILRB PKP1 PLA1A PLA2G2A PLA2G4B PLK1 PLN PLOD2 PMM2 PNP PODN POLR2F PPAN PPBP PRDM8 PRELP PRG2 PRICKLE4 PROK1 PRSS35 PRTN3 PSMA1 PSMA2 PSMA6 PTGS2 PTH1R PTN PTPRCAP PTPRN2 PTRH1 PTTG1 PTX3 PYURF RAB24 RAB43 RAB5IF RANGRF RASD1 RBM34 RDH5 RGL4 RLN1 RNASEK RPL17 RPL30 RPL36A RPL39 RPL41 RPP21 RPRM RPS10 RRM2 RTEL1 S100A12 S100A14 S100A2 S100A8 S100A9 SAA1 SAP25 SAPCD1 SARNP SCGB1A1 SCHIP1 SCLY SCN7A SEC14L2 SELP SERINC4 SERPINA3 SERPINF2 SERTM2 SFN SFRP1 SFRP2 SGCA SH3BP5 SLC14A1 SLC15A2 SLC22A3 SLC24A3 SLC25A10 SLC25A6 SLC26A4 SLC31A2 SLC45A3 SLC4A1 SLC4A4 SLC6A14 SLC7A3 SLC7A4 SMIM31 SMYD3 SNX15 SOCS3 SOD3 SORBS1 SP110 SP7 SP8 SPARCL1 SPDEF SPNS1 SPOCK1 SPOCK3 SPON1 SPP1 SPSB3 SRD5A2 SRXN1 ST6GALNAC1 STEAP4 STIMATE STMN1 SULT1A1 SULT2B1 SYNM SYNPO2 TACC3 TACSTD2 TAGLN TARDBP TCEAL2 TCF21 TEN1 TENT5B TFF1 TFF3 TGM4 THBS4 TICAM2 TIMP3 TINCR TM9SF1 TMEM121B TMEM200B TMSB15A TNFAIP6 TNFRSF6B TNS4 TOMM5 TOMM6 TOP2A TOP3B TP63 TPGS1 TPM2 TRAPPC5 TREX1 TRIM29 TROAP TRPM8 TRPV1 TSPAN1 TTC4 TUBA1B TUBA8 TUBB3 TWIST2 TXNDC5 UBD UBE2V1 UGT2B15 UPK3BL1 UQCR11 VASH1 VCAN VIM VSIG2 VSTM2L WBP1 WDR73 WFDC2 XAF1 XBP1 ZC3H11A ZFP36 ZGPAT ZNF177 ZNF20 ZNF23 ZNF337 ZNF410 ZNF564 ZNF625 ZNRF3
